Source: Rummagene, which extracts columns of genes from supplementary tables. Genes are given as human symbols even where the study used another organism, and not in the table's order.

Genes (5): RPS16, RPS17, RPS18, RPS19, RPS20
Column: btae188_supplementary_data.pdf-3-Unnamed_0

Genes (5): RPS15, RPS16, RPS17, RPS18, RPS19
Column: btae188_supplementary_data.pdf-5-S13

Paper: PMC11034989
